Source: Rummagene, which extracts columns of genes from supplementary tables. Genes are given as human symbols even where the study used another organism, and not in the table's order.

Genes (14): GALNT16, GBA3, GHSR, GRIA2, LRRC25, MBLAC2, MUCL1, NKD2, ONECUT2, P3H1, PFKP, PNCK, SGO2, TREX2
Column: 41540_2019_90_MOESM4_ESM.xlsx-BRCA_GeneSets-Unnamed_685
Caption: of the data, the clusters of co-expression (subsequently referred to as modules, Supplemental Table **2**)  Supplemental Table 2

Genes (14): GAMT, GBX2, GRIK3, KCTD18, LRRC55, MARCKS, MBTPS2, MXI1, NKX3-2, P3H3, PGAP1, PNKD, SHCBP1, TRIM26
Column: 41540_2019_90_MOESM4_ESM.xlsx-BRCA_GeneSets-Unnamed_686
Caption: of the data, the clusters of co-expression (subsequently referred to as modules, Supplemental Table **2**)  Supplemental Table 2

Genes (14): GATA2, GCG, GIP, GRIK4, KDM3B, LRRK2, MARCO, MCEE, MYBPC1, NLGN2, ORC1, PGBD5, PNKP, TRIM27
Column: 41540_2019_90_MOESM4_ESM.xlsx-BRCA_GeneSets-Unnamed_687
Caption: of the data, the clusters of co-expression (subsequently referred to as modules, Supplemental Table **2**)  Supplemental Table 2

Genes (13): GCGR, GIPR, GRIP1, LSP1, MATK, MCMBP, MYEOV, ORC6, P4HA3, PGM1, PNPLA6, SIX2, TRIM28
Column: 41540_2019_90_MOESM4_ESM.xlsx-BRCA_GeneSets-Unnamed_688
Caption: of the data, the clusters of co-expression (subsequently referred to as modules, Supplemental Table **2**)  Supplemental Table 2

Genes (13): BTBD8, GATA3, GCK, GJA8, GRPEL1, LST1, MYL7, NNMT, OTULIN, PABPC5, PHEX, POLR1A, SKA1
Column: 41540_2019_90_MOESM4_ESM.xlsx-BRCA_GeneSets-Unnamed_689
Caption: of the data, the clusters of co-expression (subsequently referred to as modules, Supplemental Table **2**)  Supplemental Table 2

Genes (15): BLTP1, GCKR, GJA9, GRPR, LTA, MCEMP1, MYO1E, NOG, OTX1, PALLD, PHGDH, POLR1C, SAXO6, SKA3, TRIP10
Column: 41540_2019_90_MOESM4_ESM.xlsx-BRCA_GeneSets-Unnamed_690
Caption: of the data, the clusters of co-expression (subsequently referred to as modules, Supplemental Table **2**)  Supplemental Table 2

Genes (15): GATAD1, GCM2, GJB4, GSC, KIAA1958, LTB, MCOLN2, MED6, MYO1H, NOTCH2, PAM, PHLDA1, POLR2E, SKP2, TRIR
Column: 41540_2019_90_MOESM4_ESM.xlsx-BRCA_GeneSets-Unnamed_691
Caption: of the data, the clusters of co-expression (subsequently referred to as modules, Supplemental Table **2**)  Supplemental Table 2

Genes (16): GATM, GCNT4, GJD2, GSTCD, KIDINS220, LTK, MCUB, MED7, MYO3B, NOTCH3, PANK1, PAPLN, PI3, POLR2H, SLBP, TRMT1
Column: 41540_2019_90_MOESM4_ESM.xlsx-BRCA_GeneSets-Unnamed_692
Caption: of the data, the clusters of co-expression (subsequently referred to as modules, Supplemental Table **2**)  Supplemental Table 2

Genes (16): GCHFR, GDAP1L1, GK2, GSTT1, KIFBP, LY9, ME2, MED28, MYO10, NOX4, PANK2, PAPPA, PI15, POLR2I, SLC2A1, TRPM2
Column: 41540_2019_90_MOESM4_ESM.xlsx-BRCA_GeneSets-Unnamed_693
Caption: of the data, the clusters of co-expression (subsequently referred to as modules, Supplemental Table **2**)  Supplemental Table 2

Genes (15): GCM1, GDAP2, GKN1, KIF2A, LY86, MERTK, MESD, MYPN, NPR2, PANX2, PARD3B, PIK3C2G, POLR3A, SLC3A2, TSEN34
Column: 41540_2019_90_MOESM4_ESM.xlsx-BRCA_GeneSets-Unnamed_694
Caption: of the data, the clusters of co-expression (subsequently referred to as modules, Supplemental Table **2**)  Supplemental Table 2

Genes (16): GDAP1, GDF3, GKN2, GUCY1A2, KIF3A, LY96, METAP2, MFNG, NAB1, NPR3, PAQR4, PARD6G, PIM1, POLRMT, SLC4A1AP, TSPAN17
Column: 41540_2019_90_MOESM4_ESM.xlsx-BRCA_GeneSets-Unnamed_695
Caption: of the data, the clusters of co-expression (subsequently referred to as modules, Supplemental Table **2**)  Supplemental Table 2

Genes (14): GDF15, GDF5, GLB1L3, GUCY2D, KITLG, LYL1, METTL5, MFSD1, NAMPT, NPTX2, PAQR5, PARVA, PITPNM2, SLC6A9
Column: 41540_2019_90_MOESM4_ESM.xlsx-BRCA_GeneSets-Unnamed_696
Caption: of the data, the clusters of co-expression (subsequently referred to as modules, Supplemental Table **2**)  Supplemental Table 2

Genes (15): GDF9, GEMIN8, GLP1R, KIZ, LYN, METTL6, MGAT1, NANOS1, NR2F1, PARD3, PCDH7, PITPNM3, PPARD, SLC7A1, TWNK
Column: 41540_2019_90_MOESM4_ESM.xlsx-BRCA_GeneSets-Unnamed_697
Caption: of the data, the clusters of co-expression (subsequently referred to as modules, Supplemental Table **2**)  Supplemental Table 2

Genes (14): GDF11, GFI1B, GLP2R, H1-0, KLF3, LYSMD2, METTL8, NAV2, PARP2, PCDHB5, PIWIL4, PPIL1, SLC7A5, TYK2
Column: 41540_2019_90_MOESM4_ESM.xlsx-BRCA_GeneSets-Unnamed_698
Caption: of the data, the clusters of co-expression (subsequently referred to as modules, Supplemental Table **2**)  Supplemental Table 2

Genes (15): GDPD2, GFRA1, GLRA1, H2AJ, KLHL5, LYVE1, METTL14, NCALD, NREP, PARPBP, PCNX1, PKP1, PPP1R3F, SLC7A11, TYSND1
Column: 41540_2019_90_MOESM4_ESM.xlsx-BRCA_GeneSets-Unnamed_699
Caption: of the data, the clusters of co-expression (subsequently referred to as modules, Supplemental Table **2**)  Supplemental Table 2

Genes (12): GEMIN7, GGT6, GLRA2, KLHL8, LYZ, METTL15, NCK2, NRK, PARS2, PCOLCE, PLA2G4A, PPP1R8
Column: 41540_2019_90_MOESM4_ESM.xlsx-BRCA_GeneSets-Unnamed_700
Caption: of the data, the clusters of co-expression (subsequently referred to as modules, Supplemental Table **2**)  Supplemental Table 2

Genes (14): GFRA4, GGTLC1, GLRA3, MAL, MFAP1, MICA, NCOA7, NRP1, PATL1, PCSK5, PLAGL1, PPP1R9B, SLC25A13, U2AF2
Column: 41540_2019_90_MOESM4_ESM.xlsx-BRCA_GeneSets-Unnamed_701
Caption: of the data, the clusters of co-expression (subsequently referred to as modules, Supplemental Table **2**)  Supplemental Table 2

Genes (14): GGA1, GLYAT, HAUS3, KLKB1, MAN2B1, MFAP3, NDP, NRP2, PBK, PDE10A, PLCB4, PPP1R11, SLC25A47, UBA1
Column: 41540_2019_90_MOESM4_ESM.xlsx-BRCA_GeneSets-Unnamed_702
Caption: of the data, the clusters of co-expression (subsequently referred to as modules, Supplemental Table **2**)  Supplemental Table 2

Genes (13): GGN, GHRH, GML, HCAR1, MANBA, MFF, NDRG2, NT5E, PCLAF, PDGFA, PLCE1, PPP1R12C, SLC26A9
Column: 41540_2019_90_MOESM4_ESM.xlsx-BRCA_GeneSets-Unnamed_703
Caption: of the data, the clusters of co-expression (subsequently referred to as modules, Supplemental Table **2**)  Supplemental Table 2

Genes (16): GGTLC2, GIGYF2, GNAT1, HCRTR1, KPNA4, MAP3K14, MFN1, MICAL1, NDRG4, NTF3, PCNA, PDGFC, PLCH1, PPP1R13L, SLC30A6, UBL4A
Column: 41540_2019_90_MOESM4_ESM.xlsx-BRCA_GeneSets-Unnamed_704
Caption: of the data, the clusters of co-expression (subsequently referred to as modules, Supplemental Table **2**)  Supplemental Table 2

Genes (15): GH1, GJB1, GNAT2, HDAC11, KRR1, MAP4K1, MFSD6, NES, NTM, PCNT, PDGFRA, PLD1, PPP2R1A, SLC35B3, UBL5
Column: 41540_2019_90_MOESM4_ESM.xlsx-BRCA_GeneSets-Unnamed_705
Caption: of the data, the clusters of co-expression (subsequently referred to as modules, Supplemental Table **2**)  Supplemental Table 2

Genes (13): GH2, GLB1L, GNAT3, HDGFL3, MAP7D1, MFSD8, MILR1, NUAK1, PCSK1N, PDGFRB, PPP6R1, SLCO4C1, UBXN11
Column: 41540_2019_90_MOESM4_ESM.xlsx-BRCA_GeneSets-Unnamed_706
Caption: of the data, the clusters of co-expression (subsequently referred to as modules, Supplemental Table **2**)  Supplemental Table 2

Genes (13): GLCCI1, GNB3, HEATR4, LAMP2, NFASC, NUDT10, PDCD5, PDGFRL, PLEKHF1, PPRC1, SLC67A2, SMARCAL1, UPF1
Column: 41540_2019_90_MOESM4_ESM.xlsx-BRCA_GeneSets-Unnamed_707
Caption: of the data, the clusters of co-expression (subsequently referred to as modules, Supplemental Table **2**)  Supplemental Table 2

Genes (13): GHRHR, GLCE, GNG3, HEBP1, LAMTOR3, MARCKS, NXN, PDCD11, PDLIM2, PLEKHG1, PQBP1, SLC71A1, SMC1A
Column: 41540_2019_90_MOESM4_ESM.xlsx-BRCA_GeneSets-Unnamed_708
Caption: of the data, the clusters of co-expression (subsequently referred to as modules, Supplemental Table **2**)  Supplemental Table 2

Genes (14): GHSR, GLI3, GNG4, HECTD4, LAMTOR5, MARCO, NFIB, OAF, PDHA1, PDLIM3, PLEKHG4B, SLC66A1, SMC2, UQCC3
Column: 41540_2019_90_MOESM4_ESM.xlsx-BRCA_GeneSets-Unnamed_709
Caption: of the data, the clusters of co-expression (subsequently referred to as modules, Supplemental Table **2**)  Supplemental Table 2

Genes (14): GLOD5, GNRH2, HEPACAM2, LANCL1, MATK, MGAT2, NFIL3, OLFML1, PDIA6, PDLIM4, PLEKHM3, PRADC1, SMC4, UQCR11
Column: 41540_2019_90_MOESM4_ESM.xlsx-BRCA_GeneSets-Unnamed_710
Caption: of the data, the clusters of co-expression (subsequently referred to as modules, Supplemental Table **2**)  Supplemental Table 2

Genes (13): GIP, GLRB, GNRHR, HES1, LAPTM4A, MLKL, NFIX, OLFML2A, PDLIM7, PDSS1, PLIN2, SMC6, URGCP
Column: 41540_2019_90_MOESM4_ESM.xlsx-BRCA_GeneSets-Unnamed_711
Caption: of the data, the clusters of co-expression (subsequently referred to as modules, Supplemental Table **2**)  Supplemental Table 2

Genes (15): GIPR, GLS2, HES2, LARP1B, MBP, MGST1, MMD, NGEF, OLFML2B, PDPN, PEX5, PLXNA1, PRDX2, SMIM10L1, USE1
Column: 41540_2019_90_MOESM4_ESM.xlsx-BRCA_GeneSets-Unnamed_712
Caption: of the data, the clusters of co-expression (subsequently referred to as modules, Supplemental Table **2**)  Supplemental Table 2

Genes (14): GJA8, GP1BA, LARP4, MCEMP1, MID2, MMP9, NGFR, OLFML3, PDZRN4, PEX16, PM20D2, PRELID1, SMIM13, USF2
Column: 41540_2019_90_MOESM4_ESM.xlsx-BRCA_GeneSets-Unnamed_713
Caption: of the data, the clusters of co-expression (subsequently referred to as modules, Supplemental Table **2**)  Supplemental Table 2

Genes (16): GJA9, GLUL, GP5, HEXIM1, LARP7, MCHR2, MIER1, MMP12, MTLN, NHSL1, OMD, PEAK1, PFN2, PNLDC1, PRICKLE3, USP42
Column: 41540_2019_90_MOESM4_ESM.xlsx-BRCA_GeneSets-Unnamed_714
Caption: of the data, the clusters of co-expression (subsequently referred to as modules, Supplemental Table **2**)  Supplemental Table 2

Genes (15): GJB4, GLYATL1, GPA33, HEXIM2, LARS1, MCOLN2, MIER3, MNDA, OSBPL5, PFKFB3, PGAM5, PNLIPRP3, PRKACA, SMPX, UXT
Column: 41540_2019_90_MOESM4_ESM.xlsx-BRCA_GeneSets-Unnamed_715
Caption: of the data, the clusters of co-expression (subsequently referred to as modules, Supplemental Table **2**)  Supplemental Table 2

Genes (16): GJD2, GNA14, GPC5, HGD, LCLAT1, MCUB, MIGA1, MOB3A, NLRP2, OSR2, PGD, PGM2L1, PNMA8A, PRKAR1B, SMYD2, VARS1
Column: 41540_2019_90_MOESM4_ESM.xlsx-BRCA_GeneSets-Unnamed_716
Caption: of the data, the clusters of co-expression (subsequently referred to as modules, Supplemental Table **2**)  Supplemental Table 2

Genes (14): GK2, GNMT, GPLD1, HHAT, LCMT2, ME2, MINDY3, MPEG1, NMB, OXT, PHB2, PHLDA3, PNRC1, PRKCSH
Column: 41540_2019_90_MOESM4_ESM.xlsx-BRCA_GeneSets-Unnamed_717
Caption: of the data, the clusters of co-expression (subsequently referred to as modules, Supplemental Table **2**)  Supplemental Table 2

Genes (14): GKN1, GOLGA1, GPM6A, HHATL, LCOR, MERTK, MINPP1, MPP1, NMRK1, PHF6, PHLDB2, PODXL, PRKCZ, VAX2
Column: 41540_2019_90_MOESM4_ESM.xlsx-BRCA_GeneSets-Unnamed_718
Caption: of the data, the clusters of co-expression (subsequently referred to as modules, Supplemental Table **2**)  Supplemental Table 2

Genes (13): GKN2, GPR6, HID1, LDHA, MFNG, MRC1, NMT2, P3H1, PHF19, PIGZ, POU2F3, PRM2, VPS52
Column: 41540_2019_90_MOESM4_ESM.xlsx-BRCA_GeneSets-Unnamed_719
Caption: of the data, the clusters of co-expression (subsequently referred to as modules, Supplemental Table **2**)  Supplemental Table 2

Genes (15): GLB1L3, GOLGB1, GPR12, HIP1, LDHC, MFSD1, MS4A1, NOTCH1, P3H3, PHLDA2, PINLYP, POU3F2, PRMT2, SNRNP48, VRK3
Column: 41540_2019_90_MOESM4_ESM.xlsx-BRCA_GeneSets-Unnamed_720
Caption: of the data, the clusters of co-expression (subsequently referred to as modules, Supplemental Table **2**)  Supplemental Table 2

Genes (14): GLP1R, GOLM1, GPR15, HIVEP3, LEAP2, MGAT1, MS4A4A, NPAS2, PHYH, PITX2, POU4F1, PRPF31, SNRPA1, WASF2
Column: 41540_2019_90_MOESM4_ESM.xlsx-BRCA_GeneSets-Unnamed_721
Caption: of the data, the clusters of co-expression (subsequently referred to as modules, Supplemental Table **2**)  Supplemental Table 2

Genes (12): GLP2R, GOLT1A, GPR17, LEMD3, MKRN2, MS4A6A, NPM2, P4HA3, PIF1, PKD2, SNRPD1, WBP2
Column: 41540_2019_90_MOESM4_ESM.xlsx-BRCA_GeneSets-Unnamed_722
Caption: of the data, the clusters of co-expression (subsequently referred to as modules, Supplemental Table **2**)  Supplemental Table 2

Genes (14): GLRA1, GP2, HMG20B, LEO1, MLF1, MS4A6E, NR3C2, PABPC5, PIGW, PLA2R1, PPARGC1A, PRR7, SNRPG, WDR13
Column: 41540_2019_90_MOESM4_ESM.xlsx-BRCA_GeneSets-Unnamed_723
Caption: of the data, the clusters of co-expression (subsequently referred to as modules, Supplemental Table **2**)  Supplemental Table 2

Genes (15): GLRA2, GPATCH2, GPR32, HMGCL, LETMD1, MMAA, MSC, NRARP, PAIP2B, PIMREG, PLAU, PPARGC1B, PRR12, SPACA4, WDR18
Column: 41540_2019_90_MOESM4_ESM.xlsx-BRCA_GeneSets-Unnamed_724
Caption: of the data, the clusters of co-expression (subsequently referred to as modules, Supplemental Table **2**)  Supplemental Table 2

Genes (16): GLRA3, GPC1, GPR45, HMGCS2, LIN7C, MICA, MMADHC, MSR1, NRG2, PALLD, PINX1, PLAUR, PPFIBP2, PRR19, SPAG5, WDR46
Column: 41540_2019_90_MOESM4_ESM.xlsx-BRCA_GeneSets-Unnamed_725
Caption: of the data, the clusters of co-expression (subsequently referred to as modules, Supplemental Table **2**)  Supplemental Table 2

Genes (12): GLYAT, GPC4, GPR50, MOB1A, MTUS2, NRG3, PALM, PLD5, PPL, PRRC2A, SPATS2, WDR74
Column: 41540_2019_90_MOESM4_ESM.xlsx-BRCA_GeneSets-Unnamed_726
Caption: of the data, the clusters of co-expression (subsequently referred to as modules, Supplemental Table **2**)  Supplemental Table 2

Genes (14): GML, GPCPD1, GPR52, HMGN5, MOB1B, MYBPC2, NSG1, PAM, PITHD1, PLEKHA4, PPM1F, PRRC2B, SPC24, WDR83
Column: 41540_2019_90_MOESM4_ESM.xlsx-BRCA_GeneSets-Unnamed_727
Caption: of the data, the clusters of co-expression (subsequently referred to as modules, Supplemental Table **2**)  Supplemental Table 2

Genes (13): GNAT1, GPD1L, HOGA1, MICAL1, MYD88, NT5C2, PAPLN, PITRM1, PLEKHG2, PPM1L, PSENEN, SPC25, WDR83OS
Column: 41540_2019_90_MOESM4_ESM.xlsx-BRCA_GeneSets-Unnamed_728
Caption: of the data, the clusters of co-expression (subsequently referred to as modules, Supplemental Table **2**)  Supplemental Table 2

Genes (15): GNAT2, GPHN, GPR88, HOMEZ, LINS1, MOCS2, MYH4, NT5DC2, PAPPA, PKMYT1, PLK3, PPP1R14A, PSMC4, SPDL1, WIPI2
Column: 41540_2019_90_MOESM4_ESM.xlsx-BRCA_GeneSets-Unnamed_729
Caption: of the data, the clusters of co-expression (subsequently referred to as modules, Supplemental Table **2**)  Supplemental Table 2

Genes (15): GNAT3, GPR107, HOXD1, LIPT1, MILR1, MORC3, MYO1F, NTF4, PARD3B, PLAGL2, PLN, PPP1R14C, PSMD2, SPIN4, WIZ
Column: 41540_2019_90_MOESM4_ESM.xlsx-BRCA_GeneSets-Unnamed_730
Caption: of the data, the clusters of co-expression (subsequently referred to as modules, Supplemental Table **2**)  Supplemental Table 2

Genes (15): GNAZ, GPR135, GPR83, HOXD8, LLPH, MORC4, MYO1G, NTN1, PARD6G, PLCXD1, PLOD1, PPP2R3A, PSMD8, SPTBN2, XAB2
Column: 41540_2019_90_MOESM4_ESM.xlsx-BRCA_GeneSets-Unnamed_731
Caption: of the data, the clusters of co-expression (subsequently referred to as modules, Supplemental Table **2**)  Supplemental Table 2

Genes (13): GNB3, GPR143, GPR153, LMAN1, MORF4L1, MYO5A, NUDT11, PARVA, PLK1, PLOD2, PSMG3, SLC66A2, XPO5
Column: 41540_2019_90_MOESM4_ESM.xlsx-BRCA_GeneSets-Unnamed_732
Caption: of the data, the clusters of co-expression (subsequently referred to as modules, Supplemental Table **2**)  Supplemental Table 2

Genes (13): ACKR5, GNG3, GPR160, HPN, LNPEP, MYO7A, NXPH4, PCDH7, PLK4, PLPP4, PSTK, SRPK1, XRCC1
Column: 41540_2019_90_MOESM4_ESM.xlsx-BRCA_GeneSets-Unnamed_733
Caption: of the data, the clusters of co-expression (subsequently referred to as modules, Supplemental Table **2**)  Supplemental Table 2

Genes (15): GNG4, GPRC5A, GPRC5D, HPX, LNPK, MOSPD1, NABP1, OBP2A, PCDH19, PLP2, PLPP7, PRDM13, PTMS, SSR1, XXYLT1
Column: 41540_2019_90_MOESM4_ESM.xlsx-BRCA_GeneSets-Unnamed_734
Caption: of the data, the clusters of co-expression (subsequently referred to as modules, Supplemental Table **2**)  Supplemental Table 2

Genes (13): GNRH2, GPRC5C, GPRIN2, HS6ST3, MLKL, MPI, NAGA, OBP2B, PCDHB5, PLS3, PNP, PTOV1, STAMBP
Column: 41540_2019_90_MOESM4_ESM.xlsx-BRCA_GeneSets-Unnamed_735
Caption: of the data, the clusters of co-expression (subsequently referred to as modules, Supplemental Table **2**)  Supplemental Table 2

Genes (13): GNRHR, GPX2, GREB1, HSD11B1L, MMD, MRPL1, NAGK, PCNX1, PNPT1, PRIMA1, PTPN23, STARD7, YIF1B
Column: 41540_2019_90_MOESM4_ESM.xlsx-BRCA_GeneSets-Unnamed_736
Caption: of the data, the clusters of co-expression (subsequently referred to as modules, Supplemental Table **2**)  Supplemental Table 2

Genes (14): GPX5, GREB1L, HSD17B8, MMP9, MRPL3, NAPSA, OCA2, PCOLCE, PLXDC1, POC1A, PRKCA, PTPRU, STIL, YIPF2
Column: 41540_2019_90_MOESM4_ESM.xlsx-BRCA_GeneSets-Unnamed_737
Caption: of the data, the clusters of co-expression (subsequently referred to as modules, Supplemental Table **2**)  Supplemental Table 2

Genes (14): GP1BA, GRIA1, GRIA2, HSFX2, MMP12, MRPL19, ODC1, PCSK5, PLXDC2, PODXL2, PRKD3, PTTG2, STIP1, YIPF3
Column: 41540_2019_90_MOESM4_ESM.xlsx-BRCA_GeneSets-Unnamed_738
Caption: of the data, the clusters of co-expression (subsequently referred to as modules, Supplemental Table **2**)  Supplemental Table 2

Genes (12): GP5, GRIA3, GRIK3, HSPA2, MNDA, MRPL30, OGFRL1, PDE6H, POFUT2, PRKX, STK26, ZBTB3
Column: 41540_2019_90_MOESM4_ESM.xlsx-BRCA_GeneSets-Unnamed_739
Caption: of the data, the clusters of co-expression (subsequently referred to as modules, Supplemental Table **2**)  Supplemental Table 2

Genes (13): GPA33, GRIA4, GRIK4, HSPB1, MOB3A, MRPL33, NCF1, OIT3, PDE10A, PLXNA2, POLA1, PUSL1, STMP1
Column: 41540_2019_90_MOESM4_ESM.xlsx-BRCA_GeneSets-Unnamed_740
Caption: of the data, the clusters of co-expression (subsequently referred to as modules, Supplemental Table **2**)  Supplemental Table 2

Genes (13): GPC5, GRID2, GRIP1, HSPB8, MPEG1, MRPL35, OLFM2, PDGFA, PLXNC1, POLA2, PVR, STRIP2, ZBTB45
Column: 41540_2019_90_MOESM4_ESM.xlsx-BRCA_GeneSets-Unnamed_741
Caption: of the data, the clusters of co-expression (subsequently referred to as modules, Supplemental Table **2**)  Supplemental Table 2

Genes (14): GPLD1, GRIK1, GRPEL1, MPP1, MRPL39, NCF2, OLFM4, PDGFC, PMEPA1, POLD1, PRNP, PWP2, SUPT7L, ZDHHC9
Column: 41540_2019_90_MOESM4_ESM.xlsx-BRCA_GeneSets-Unnamed_742
Caption: of the data, the clusters of co-expression (subsequently referred to as modules, Supplemental Table **2**)  Supplemental Table 2

Genes (14): GPM6A, GRIK2, GRPR, HTT, MRC1, MRPL42, OLIG1, PDGFRA, PMP22, POLE, PROK2, PXN, SUV39H2, ZDHHC22
Column: 41540_2019_90_MOESM4_ESM.xlsx-BRCA_GeneSets-Unnamed_743
Caption: of the data, the clusters of co-expression (subsequently referred to as modules, Supplemental Table **2**)  Supplemental Table 2

Genes (14): GPR6, GRIK5, GSC, HUWE1, MRPL44, MS4A1, NCKAP1L, OPRPN, PDGFRB, PODN, POLE2, PROM1, PYGB, ZFAND2A
Column: 41540_2019_90_MOESM4_ESM.xlsx-BRCA_GeneSets-Unnamed_744
Caption: of the data, the clusters of co-expression (subsequently referred to as modules, Supplemental Table **2**)  Supplemental Table 2

Genes (13): GPR12, GRIN2A, GSTCD, HYI, MS4A4A, NCR3, ORM1, PDGFRL, POLQ, POSTN, QTRT1, SYCE2, ZFAND2B
Column: 41540_2019_90_MOESM4_ESM.xlsx-BRCA_GeneSets-Unnamed_745
Caption: of the data, the clusters of co-expression (subsequently referred to as modules, Supplemental Table **2**)  Supplemental Table 2

Genes (14): GPR15, GRIN2B, GSTT1, ICA1L, MRPL50, MS4A6A, NECAP2, ORM2, PDLIM2, PPEF1, PRR18, RAB8A, TACC3, ZFAND3
Column: 41540_2019_90_MOESM4_ESM.xlsx-BRCA_GeneSets-Unnamed_746
Caption: of the data, the clusters of co-expression (subsequently referred to as modules, Supplemental Table **2**)  Supplemental Table 2

Genes (13): GPR17, GRIP2, IDNK, MRPS10, MS4A6E, NFAM1, OSBPL3, PDLIM3, POLR1E, PPFIA2, PRRG1, RAB11B, TAF1B
Column: 41540_2019_90_MOESM4_ESM.xlsx-BRCA_GeneSets-Unnamed_747
Caption: of the data, the clusters of co-expression (subsequently referred to as modules, Supplemental Table **2**)  Supplemental Table 2

Genes (14): GRK1, GUCA1B, IDUA, MRPS11, MSC, NFATC2, OSMR, PDLIM4, POLR2D, PPFIBP1, PRSS12, RAB11FIP5, TAF3, ZFYVE9
Column: 41540_2019_90_MOESM4_ESM.xlsx-BRCA_GeneSets-Unnamed_748
Caption: of the data, the clusters of co-expression (subsequently referred to as modules, Supplemental Table **2**)  Supplemental Table 2

Genes (14): GPR32, GRK2, GUCY1A2, IER3, MRPS16, MSR1, NFE2L3, PDLIM7, POLR3D, PPIC, PRSS27, RAB43, TAF7L, ZKSCAN3
Column: 41540_2019_90_MOESM4_ESM.xlsx-BRCA_GeneSets-Unnamed_749
Caption: of the data, the clusters of co-expression (subsequently referred to as modules, Supplemental Table **2**)  Supplemental Table 2

Genes (15): GPR45, GRM1, GUCY2D, IFITM10, MRPS18C, MTUS2, NFKB1, OSTF1, PDPN, POP1, PRDM6, PRTFDC1, RABAC1, TARS1, ZKSCAN4
Column: 41540_2019_90_MOESM4_ESM.xlsx-BRCA_GeneSets-Unnamed_750
Caption: of the data, the clusters of co-expression (subsequently referred to as modules, Supplemental Table **2**)  Supplemental Table 2

Genes (14): GPR50, GRM3, IFT22, MRPS22, MYBPC2, NFKB2, OXGR1, PDZRN4, POR, PRELP, PRUNE2, RAC1, TBC1D7, ZMIZ2
Column: 41540_2019_90_MOESM4_ESM.xlsx-BRCA_GeneSets-Unnamed_751
Caption: of the data, the clusters of co-expression (subsequently referred to as modules, Supplemental Table **2**)  Supplemental Table 2

Genes (12): GPR52, GRM4, IFT46, MRPS27, MYD88, NFKBIA, PEAK1, PRICKLE1, PSAT1, RAD23A, TBL2, ZNF71
Column: 41540_2019_90_MOESM4_ESM.xlsx-BRCA_GeneSets-Unnamed_752
Caption: of the data, the clusters of co-expression (subsequently referred to as modules, Supplemental Table **2**)  Supplemental Table 2

Genes (14): GRM5, H1-0, IFT88, LRIF1, MRPS35, MYH4, NFKBIE, OXTR, PPFIA4, PRICKLE2, PSTPIP2, RAF1, TCF19, ZNF76
Column: 41540_2019_90_MOESM4_ESM.xlsx-BRCA_GeneSets-Unnamed_753
Caption: of the data, the clusters of co-expression (subsequently referred to as modules, Supplemental Table **2**)  Supplemental Table 2

Genes (15): GPR88, GRM6, H2AJ, IFT122, KGD4, LRRC1, MYO1F, P3H2, PFKFB3, PPIAL4A, PRKAB2, PTCH1, RANBP3, TDP1, ZNF142
Column: 41540_2019_90_MOESM4_ESM.xlsx-BRCA_GeneSets-Unnamed_754
Caption: of the data, the clusters of co-expression (subsequently referred to as modules, Supplemental Table **2**)  Supplemental Table 2

Genes (15): GPR107, GRM7, IGDCC3, LRRC40, MSH3, MYO1G, NKG7, PABPC4, PGM2L1, PPIB, PRKD1, PTCHD1, RAP1GAP2, TEAD4, ZNF317
Column: 41540_2019_90_MOESM4_ESM.xlsx-BRCA_GeneSets-Unnamed_755
Caption: of the data, the clusters of co-expression (subsequently referred to as modules, Supplemental Table **2**)  Supplemental Table 2

Genes (14): GPR135, IGF1R, LRRC57, MSL2, MYO5A, NLRC3, PABPC4L, PHLDA3, PPIE, PRKG1, PTGS2, RAPSN, TEDC2, ZNF324
Column: 41540_2019_90_MOESM4_ESM.xlsx-BRCA_GeneSets-Unnamed_756
Caption: of the data, the clusters of co-expression (subsequently referred to as modules, Supplemental Table **2**)  Supplemental Table 2

Genes (15): GPR153, GSC2, HAUS3, IGFALS, LRRC58, MYO7A, NLRC4, PADI2, PHLDB2, PPIH, PRND, PTPN14, RARG, TERT, ZNF335
Column: 41540_2019_90_MOESM4_ESM.xlsx-BRCA_GeneSets-Unnamed_757
Caption: of the data, the clusters of co-expression (subsequently referred to as modules, Supplemental Table **2**)  Supplemental Table 2

Genes (16): ACKR5, GSG1, HCAR1, IGFBP2, LSM3, MTFMT, NABP1, NLRC5, PAK3, PIGZ, PPM1G, PROCR, PTPN20, RASL10B, TET1, ZNF358
Column: 41540_2019_90_MOESM4_ESM.xlsx-BRCA_GeneSets-Unnamed_758
Caption: of the data, the clusters of co-expression (subsequently referred to as modules, Supplemental Table **2**)  Supplemental Table 2

Genes (13): GPRC5D, GSK3A, HCRTR1, IGSF1, LSM6, NAGA, NLRP1, PINLYP, PPP3R1, PRR5L, PTPRK, TET3, ZNF362
Column: 41540_2019_90_MOESM4_ESM.xlsx-BRCA_GeneSets-Unnamed_759
Caption: of the data, the clusters of co-expression (subsequently referred to as modules, Supplemental Table **2**)  Supplemental Table 2

Genes (15): GPRIN2, HDAC10, IGSF21, LTA4H, MTM1, NAGK, NLRP3, PAMR1, PITX2, PPP4R3B, PRR16, PTPRZ1, RAVER1, TEX19, ZNF408
Column: 41540_2019_90_MOESM4_ESM.xlsx-BRCA_GeneSets-Unnamed_760
Caption: of the data, the clusters of co-expression (subsequently referred to as modules, Supplemental Table **2**)  Supplemental Table 2

Genes (16): GPX2, GSTA1, HDAC11, IL6ST, LTN1, MTMR1, NAPSA, NLRP7, PAPSS2, PKD2, PPP5C, PRRG3, PTX3, RBM10, TEX30, ZNF414
Column: 41540_2019_90_MOESM4_ESM.xlsx-BRCA_GeneSets-Unnamed_761
Caption: of the data, the clusters of co-expression (subsequently referred to as modules, Supplemental Table **2**)  Supplemental Table 2

Genes (13): GPX5, GSTA3, HDGFL3, IL20, NLRP12, PARP4, PLA2R1, PRAC2, PRRX1, PXDC1, RBM14, TFAM, ZNF428
Column: 41540_2019_90_MOESM4_ESM.xlsx-BRCA_GeneSets-Unnamed_762
Caption: of the data, the clusters of co-expression (subsequently referred to as modules, Supplemental Table **2**)  Supplemental Table 2

Genes (13): GRIA1, GSTT4, HEATR4, LYSMD3, MTURN, NME8, PLAU, PRC1, PRRX2, QKI, RBM42, TFRC, ZNF444
Column: 41540_2019_90_MOESM4_ESM.xlsx-BRCA_GeneSets-Unnamed_763
Caption: of the data, the clusters of co-expression (subsequently referred to as modules, Supplemental Table **2**)  Supplemental Table 2

Genes (15): GRIA3, GTPBP3, HEBP1, ING5, MAIP1, MTX2, NCF1, NOD1, PLAUR, PRDX1, PRSS23, RAB6B, RER1, TGIF2, ZNF524
Column: 41540_2019_90_MOESM4_ESM.xlsx-BRCA_GeneSets-Unnamed_764
Caption: of the data, the clusters of co-expression (subsequently referred to as modules, Supplemental Table **2**)  Supplemental Table 2

Genes (15): GRIA4, GUCA1A, HECTD4, INPP4B, MALT1, MTX3, NOD2, PCBP3, PLD5, PRDX4, PRTG, RAB7B, RETREG2, TGM1, ZNF526
Column: 41540_2019_90_MOESM4_ESM.xlsx-BRCA_GeneSets-Unnamed_765
Caption: of the data, the clusters of co-expression (subsequently referred to as modules, Supplemental Table **2**)  Supplemental Table 2

Genes (16): GRID2, GUCA2A, HEPACAM2, INPP5J, MAN1A2, MMUT, NCF2, NOTUM, PCDH8, PLEKHA4, PREB, PTGER1, RAB9B, REX1BD, TH, ZNF557
Column: 41540_2019_90_MOESM4_ESM.xlsx-BRCA_GeneSets-Unnamed_766
Caption: of the data, the clusters of co-expression (subsequently referred to as modules, Supplemental Table **2**)  Supplemental Table 2

Genes (15): GRIK1, GUCA2B, HES1, INSM1, MAN2A1, MXD1, NPC2, PCP4L1, PLEKHG2, PRIM1, PTGFRN, RAB29, RFX2, THADA, ZNF574
Column: 41540_2019_90_MOESM4_ESM.xlsx-BRCA_GeneSets-Unnamed_767
Caption: of the data, the clusters of co-expression (subsequently referred to as modules, Supplemental Table **2**)  Supplemental Table 2

Genes (16): GRIK2, GUCY2C, HES2, INTU, MANF, MYEF2, NCK1, NPL, PCSK9, PLK3, PRIM2, PTH1R, RAP2A, RFXANK, THOC3, ZNF576
Column: 41540_2019_90_MOESM4_ESM.xlsx-BRCA_GeneSets-Unnamed_768
Caption: of the data, the clusters of co-expression (subsequently referred to as modules, Supplemental Table **2**)  Supplemental Table 2

Genes (13): GRIK5, GUCY2F, IP6K1, MAP2K1, MYL12A, NCKAP1L, NR1H3, PDE4B, PLN, PRKAG2, PTHLH, RGS14, TIAM1
Column: 41540_2019_90_MOESM4_ESM.xlsx-BRCA_GeneSets-Unnamed_769
Caption: of the data, the clusters of co-expression (subsequently referred to as modules, Supplemental Table **2**)  Supplemental Table 2

Genes (16): GRIN2A, GYPA, HEXIM1, IP6K2, MAP2K5, MYL12B, NCR3, NRROS, PDE4D, PLOD1, PRMT1, PTN, RARRES1, RHBDD1, TICRR, ZNF580
Column: 41540_2019_90_MOESM4_ESM.xlsx-BRCA_GeneSets-Unnamed_770
Caption: of the data, the clusters of co-expression (subsequently referred to as modules, Supplemental Table **2**)  Supplemental Table 2

Genes (15): GRIN2B, GYPE, HEXIM2, IPPK, MAP3K13, NECAP2, NRXN1, PDE9A, PLOD2, PRMT3, PTPN21, RASAL1, RHCE, TIMELESS, ZNF581
Column: 41540_2019_90_MOESM4_ESM.xlsx-BRCA_GeneSets-Unnamed_771
Caption: of the data, the clusters of co-expression (subsequently referred to as modules, Supplemental Table **2**)  Supplemental Table 2

Genes (15): DRC10, GRIN2C, GYS2, HGD, MYNN, NFAM1, NTNG2, PDK1, PLPP4, PROSER2, PTPRD, RASD2, RHCG, TIMM8A, ZNF628
Column: 41540_2019_90_MOESM4_ESM.xlsx-BRCA_GeneSets-Unnamed_772
Caption: of the data, the clusters of co-expression (subsequently referred to as modules, Supplemental Table **2**)  Supplemental Table 2

Genes (14): GRIP2, HAAO, HHAT, IQCH, MAP4K3, MYOF, NFATC2, NTRK1, PDXK, PLPP7, PTPRG, RASGEF1A, TIMM17A, ZNF653
Column: 41540_2019_90_MOESM4_ESM.xlsx-BRCA_GeneSets-Unnamed_773
Caption: of the data, the clusters of co-expression (subsequently referred to as modules, Supplemental Table **2**)  Supplemental Table 2

Genes (15): GRK1, HHATL, IQCK, MAP9, MYOT, NFE2L3, NUAK2, PDZK1IP1, PLS3, PRPF38A, PTTG1IP, RASGEF1C, RING1, TIPIN, ZNF775
Column: 41540_2019_90_MOESM4_ESM.xlsx-BRCA_GeneSets-Unnamed_774
Caption: of the data, the clusters of co-expression (subsequently referred to as modules, Supplemental Table **2**)  Supplemental Table 2

Genes (15): GRK2, HABP2, HID1, IQGAP2, MAPK6, N4BP2L1, NFKB1, OLR1, PDZRN3, PSMA1, PURG, RASSF9, RIOK1, TJP2, ZNF784
Column: 41540_2019_90_MOESM4_ESM.xlsx-BRCA_GeneSets-Unnamed_775
Caption: of the data, the clusters of co-expression (subsequently referred to as modules, Supplemental Table **2**)  Supplemental Table 2

Paper: PMC6459838 (part 11 of 35)
